Paper: PMC10721329
Source: Rummagene, which extracts columns of genes from supplementary tables. Genes are given as human symbols even where the study used another organism, and not in the table's order.

Column: jciinsight-8-167081-s141.xlsx-Figure_10F-Unnamed_3
Caption: Supporting data values
Genes (6): BDNF CECR2 GABRA2 KCNQ3 NGFR SCN3A
